Paper: PMC5341848
Gene lists read by software from the paper's tables and supplementary files (Rummagene). Names were converted to human gene symbols, whatever the organism studied; row order is not kept.

Column: oncotarget-07-66935.nxml--Gene_name
Caption: transporters may exhibit diverse and unique effects on cell biology and physiology. For example, ZnT**1**  Summary of the Zn transporter family membersSLC30A1SLC30A2SLC30A3SLC30A4SLC30A5SLC30A6SLC30A7SLC30A8SLC30A9SLC30A10SLC39A1SLC39A2SLC39A3SLC39A4SLC39A5SLC39A6SLC39A7SLC39A8SLC39A9SLC39A10SLC39A11SLC39A12SLC39A13SLC39A14
Genes (24): SLC30A1, SLC30A10, SLC30A2, SLC30A3, SLC30A4, SLC30A5, SLC30A6, SLC30A7, SLC30A8, SLC30A9, SLC39A1, SLC39A10, SLC39A11, SLC39A12, SLC39A13, SLC39A14, SLC39A2, SLC39A3, SLC39A4, SLC39A5, SLC39A6, SLC39A7, SLC39A8, SLC39A9
